Paper: PMC5291318
Source: Rummagene, which extracts columns of genes from supplementary tables. Genes are given as human symbols even where the study used another organism, and not in the table's order.

Column: v1.xml-Table_1-Gene
Genes (5): PIK3CA, PIK3CG, PIK3R1, PIK3R5, PIK3R6
